Gene lists read by software from the paper's tables and supplementary files (Rummagene). Names were converted to human gene symbols, whatever the organism studied; row order is not kept.

Genes (1761): PLEKHG2, IFIT1, RUMY4, RECQL4, GOLGA7B, CCDC146, MMP11, ENG, PAIP1, TNFSF10, SNX30, PDZD2, DUOXA1, NHSL1, TRIM58, HYDIN, KREMEN2, PHF19, DNAI1, DLEC1, LTC4S, ANGPTL1, SLIT3, LYPD1, BMX, STK32A, RASIP1, GPM6A, TRPV2, TNFRSF18, SGPP2, PROC, SERPINI2, ID2, COL1A1, DNALI1, CYP4B1, MACF1, DACH1, TMT1B, SH3GL2, LIN7A, BIRC5, TMEM109, SLC31A2, CD302, TSPAN4, TCF4, RSPO4, CTF1, PPM1F, CCRL2, ARHGAP6, H4C12, LIMCH1, LEPR, PALMD, FZD4, NME1, HPGDS, FGR, PLK1, BAIAP2L2, AKAP7, SELP, MAOB, ROR1, CARD16, SALL4, TEK, SMAD6, SESTD1, BUB1, MTFP1, SULT1A2, DNM3, TNNC1, FAM184A, SAP18, ANLN, MEX3A, ATP13A4, TRIM46, C5AR1, H2BC11, NOVA2, PLLP, SPATA18, CAPS, FBLN5, JPT1, SFTPA1, SPRYD7, TRIM22, LAIR1, PCDHGA8, GIMAP6, FGGY, ANKRD22, STRA6, WNT3A, AURKA, CYP4Z1, EML1, PKMYT1, WFDC1, SCN1A, TOP2A, ANK3, GIMAP5, AIF1, CLIC4, KIAA1217, MMP1, GGA2, SOCS2, ESPN, CELSR3, SMAD7, PEAK1, GPBAR1, PTGIS, UHRF1, GIMAP1, LAMC3, SFTPA2, ADH1C, THRA, FAM47E, TLR7, HELLS, PPBP, TYROBP, RHPN1, STYK1, SLC16A11, AOX1, DPY19L1, SPC24, CSGALNACT1, KIAA0408, NCAPG2, KRT8, COL6A5, FBXO41, NRG1, CALM1, P2RY14, KCNK12, SPAG4, COLEC12, FXYD6, DUOX1, PAQR5, KRT4, CBFA2T3, RUNX2, KANK1, ST14, ST6GALNAC5, IL33, MITF, SHANK3, ABHD6, HACD1, CDT1, TMSB15A, PBK, H2AC16, LPL, HEG1, SLC4A3, H4C11, CYP2F1, PRR19, CD300LG, ADHFE1, HSPA12B, CPA3, TMEM63C, CTSF, IHH, H1-5, TSPO2, LDLRAD1, PNPLA6, SLC22A3, CRYAB, PKNOX2, DAB2, CHRM4, ADRB1, FGFR2, CD9, FXYD1, REEP1, TRAF5, CYP2U1, DOCK8, AHNAK2, ITLN2, RNF207, CSH1, MXRA7, ADAMTS8, ATP8A2, ALDH1A1, FUT6, SLC40A1, S100A3, IRX1, CTIF, PRC1, CD163, NPNT, RGS9, AK4, H2AC6, OCIAD2, MICALL2, DYNLT4, ANGPT1, SRL, HPDL, AMOTL2, LIMS2, KLF9, E2F2, SFXN4, MMP9, LRRC71, CMKLR1, ABCA6, PRAM1, SLC11A1, ECM2, GIMAP7, ARHGAP31, PDE1C, HLA-DPB1, FEZ1, CLIC5, DENND2A, ANXA3, MELK, PTGFR, NT5DC1, CD68, POSTN, STARD13, TBX4, CLEC3B, DUSP26, ABCA3, ACACB, CBLC, CYBB, PLA2G4C, PACRG, CR2, SLC50A1, CDKN3, ADAMTSL4, PSMG3, SIRPB1, CRY2, WIF1, SLC52A2, NDST1, PPP1R15A, MYBL2, SACK1A, TBC1D2, CAVIN3, FRAS1, EFNA4, PBX1, DES, VSTM4, PLIN5, H4C6, FBXL7, NOSTRIN, RMI2, MMP12, CD40LG, CCNB2, CYP4X1, BDNF, GLP2R, APBB1IP, ODAD2, PLPP3, SOSTDC1, MRAS, BAIAP2L1, GGCT, RAD54L, CLEC14A, STX12, CENPF, MYADM, ZYG11A, SIX1, ARHGEF10, CD83, RSPH1, ZYX, SASH1, SFTPC, GSTA3, NTNG1, MEST, ADGRG1, CFAP43, HMOX1, FOXM1, RECK, CSF3R, H3C2, ZDHHC3, UGT8, SERPING1, TMEM190, CHRDL1, GPD1, ZDHHC9, FRY, CNTNAP3, KLHL6, CSRP1, GPX3, KNTC1, DYNLRB2, MS4A2, EPHB2, CITED2, KIF26B, PRICKLE2, CTSG, KAT2B, MPRIP, HAPLN3, DCDC2B, HYAL1, TENT5B, KDELR2, ATAD5, BRCA1, GUCY1A1, STAC, CYP27B1, NDRG2, EMCN, RUNX1T1, KDELR3, ANTXR1, SYT12, KLF4, TOM1L2, POLQ, SNX22, CP, JPH4, KIF4A, LGI4, MMRN1, SEMA6A, CELA2A, ROBO4, DRAM1, RETREG1, STOM, CD93, FMO3, ATAD2, PCOLCE2, GPR152, CA2, NHS, TMEM204, H2AC8, OTUD1, C7, BTN3A2, DEPDC1, FFAR4, DNASE1L3, THBS2, EFNB1, CFAP52, CNRIP1, BDKRB2, NHERF2, ADCY4, F13A1, FABP5, C2CD4A, CFAP184, CENPM, CIBAR2, CFAP100, GYPC, TCEAL2, CARD6, MGP, ABCA12, FCRLA, RNF125, STK10, FOLR1, AURKB, TEKT2, NUPR1, GJC2, SLC67A1, WDR62, SLFN11, THBD, DRC1, PLA1A, PROM2, GPR162, GRK5, CDCA3, MMRN2, HSPB2, CPB2, DSG2, PECAM1, SIDT2, LTBP2, PDE1B, CDCA8, LCP1, SGCA, ACE, MAOA, H2BC18, PAMR1, CYP27C1, NDNF, PODNL1, SCN2B, ECT2, BMP2, MIOX, SLCO4C1, BUB1B, GNG11, PEBP4, SOX17, RHOV, EFEMP1, EDA, KNL1, TTN, H2AC19, ACSS3, GNL3, SUV39H2, SYNM, H2AC7, PCP4, SCD5, APLN, SOBP, RNF182, LDHA, ZNF503, S100A12, TBX15, RHBDL2, H3C10, HMMR, PPARGC1B, HPS5, PALM, DMD, FGD5, JAK3, ITLN1, TNS1, P3H4, FGF11, TRIM71, MSRB3, POC1A, TENM2, TOGARAM2, RDX, BMPER, ABCB6, COX7A1, VMP1, H2BC14, ADH1B, CFAP221, DNAAF6, CALCOCO1, ITGA8, PTPRQ, STN1, TMEM170B, RASL11A, H2BC13, PFKP, DPEP2, GGTA1, LIFR, ASF1B, ICA1, RNF144B, MCM10, MYLK, IL17D, ZBED2, SMG5, NRGN, RASAL1, CLDN18, LRRC32, UCK2, ARHGEF16, CYS1, IL6ST, PTPRB, SH2D3C, NGEF, DKK3, HLA-DPA1, CNR1, ADPRH, BNIP2, CAPN3, APOC1, RSPH14, GPA33, PF4, SSPN, ATF3, SLC25A10, ACOXL, COL17A1, TGFBR2, CABYR, CDC45, SPARCL1, TPPP3, CTNNBIP1, IQGAP3, AQP9, PLXDC2, LGR4, RCC1, LTA4H, NLRC4, COL5A1, ENPP4, N4BP1, SPOCK2, SPSB1, HMGA1, FCN3, TPSD1, PMAIP1, SLFNL1, HIF1A, TMEM47, ARMC3, AP1S2, CNFN, LGI2, PLSCR4, BDH2, PODXL, SGCB, TNXB, TMT1A, OPTN, PDLIM2, GGT1, HBB, AK1, ITGA10, EFEMP2, SPAG6, ABLIM3, DUSP4, RNASE4, DNAH7, CAV1, AKAP13, ZDHHC2, CACNA2D2, LAMA2, ABLIM1, RAMP3, CD36, ATP1B2, CDCA2, DUSP1, VPREB3, DCAF13, TMEM177, RAB26, RAB11FIP1, GPER1, BZW2, KRT18, MRC1, CTHRC1, SPTBN2, EXTL3, RGS5, ZMYND10, FOLR3, FAT4, KCTD16, GREM1, ANOS1, BRIX1, PDIA4, MKI67, PDPN, SLC39A8, FKBP11, DHCR24, MRGPRF, TPPP, GGTLC1, ACADSB, NTN4, SLIT2, SLC35F2, TPSAB1, FRMD5, SLC2A5, SYT15, SHC3, ERBB4, GPIHBP1, NEXN, CASKIN2, CDHR3, DACT3, CDKN2A, HOXA4, GTSE1, SEC14L1, SLA, FLI1, ITGAL, CD5L, CCNE2, LHFPL6, SPDEF, IL33R, CCNA2, DOCK11, GPM6B, CACNG6, NCF2, STX1A, GPRIN2, HES6, SELENBP1, GSTA4, NMUR1, COL6A2, LAMP3, IFIT2, PLBD1, ZWINT, HHIP, SEMA3G, GABPB1, EPAS1, NKD2, SCUBE1, MYOC, NTRK3, THSD4, ACADL, CAB39L, LRRC49, SNCA, PC, CENPA, PRR7, PUS1, FMO2, NLN, ASPM, NQO1, AGER, PRDM6, STOML3, CCND2, CAVIN2, ROPN1L, SH3GL3, EDNRB, FPR1, GGTLC2, CD81, ARFGEF3, LSR, KLB, GIMAP4, MANF, VIM, VSIG2, C6, HLA-DRB1, HJURP, ACVRL1, BLM, HIGD1B, NDC80, FCER1G, PKP3, E2F8, NALF2, TPBG, UTRN, SLC39A11, DCN, MUSTN1, B3GALNT1, NFIA, GDF10, CDC25C, TTK, ID4, CLEC1A, PPP1R3C, PCSK9, TIE1, TNFSF11, RADX, ARHGAP11B, MYO19, GFRA1, S1PR4, KLHL29, GCHFR, SIRPA, CXCR5, DOK2, MAP2, CCDC85A, LMO7, ARC, OSBPL6, EPHA10, MAN1C1, TROAP, TRIP13, ARRDC4, FOXF2, RNF180, ELF3, MGLL, EME1, P2RY6, CASP1, CFD, HLA-DQB1, C2, SEC14L6, CCDC13, ELAPOR2, PLXNB3, LGSN, CAV3, MSR1, DNAH10, AGTPBP1, KRT1, HBEGF, NPR3, C1QA, TRIM59, FLVCR1, PROS1, SPARC, ADAMTS4, IFIT3, GAB2, GFPT1, RORA, GNPNAT1, CFP, CATSPERD, LAMP2, CKAP4, HMCN1, RAI2, PPP1R14B, DNAH12, CLCF1, ZNF587, ORC6, PGF, NTRK2, TYMS, SLC39A4, SESN1, TTC29, PIK3R1, PLAC8, SLC29A4, GABARAPL1, FPR2, TSPAN18, EDNRA, PMP22, KIF14, MFAP4, ARL3, FIBIN, TPX2, VEGFD, NEDD4L, EFHB, SCARA3, UACA, WDHD1, CARD14, ADRB2, TCF21, EZH2, SLC16A12, PDK4, CKAP2L, GMFG, NOTCH4, MSI2, ECE2, ANKS1A, GRP, ATIC, LMO2, WFS1, SPIB, HPGD, PGM5, SERINC1, EFNB2, SLC8A1, KPNA2, IGFL2, FAP, MTHFD2, GJA1, LILRB5, SAXO4, DNAJC12, SEC14L3, XDH, RBP4, NOP16, PDZRN3, XPR1, TTC39C, CDCA7, LST1, KDR, TIMP3, F10, ADAM28, TUBA1C, CSTA, STEAP1, FAM107A, DNAJC10, CCDC167, DENND2C, KCTD12, PHACTR2, PTTG2, H3C15, TMEM35A, AQP4, GPC2, CGREF1, HCST, GINS4, EHD2, PYCR3, YWHAZ, LAD1, AXL, CTSH, ADGRF5, DST, H2AC13, DPYSL2, IL11RA, CPAMD8, VIPR1, ALKAL2, MNX1, EPCAM, IFFO1, VASH1, ADGRL2, IGFBP3, HOXA2, CAT, CDCA5, KL, SH3BP5, HMGB3, SLC7A5, KIF17, ZEB2, IRAK1, SEMA3D, PHACTR1, ADH1A, MAP6, SLC1A1, PCYOX1, CCL21, IGSF10, ARHGEF37, RIPOR1, SH3BGRL, MMP13, SYNE3, CAMP, VGF, CENPO, GALNT14, ASAH1, E2F7, PTPN13, ATP1A2, FANCA, SIGLEC14, CES1, NMU, PI16, PTGER4, ARMCX1, KIF20A, SGCD, ZFPM2, GLRX, WLS, TNFRSF21, SPTBN1, LRRC36, DDX11, CDKL1, MRPL12, MYEOV, DRC12, TAMALIN, SPINK1, SNX1, MICAL2, RGS22, PTPRM, SPC25, LRRN4CL, KHDRBS2, PCLAF, MS4A8, CYBRD1, TNFSF12, SLC46A2, ANO6, XRCC3, FERMT1, AFF3, MOB3B, PKDCC, SLC7A11, TUBB3, IGSF9, SLC7A7, CENPE, OVOL1, RNFT2, SHISA2, BORA, MFNG, ID1, CDO1, CENPU, ABCC9, HBQ1, MAP3K3, NFIB, GIMAP8, OIP5, CCNE1, CLXN, CDKN1C, S1PR1, MME, ARAP2, CRTAM, FRMD4B, RRM2, FZD8, NINJ2, DYDC2, RERGL, H2AX, OSCP1, TK1, ITM2C, SFTPD, KANK4, MGAT3, MAD2L1, RASGRF1, CCN5, MYCT1, AR, UBE2T, FAM167A, SORT1, GYPE, CAPSL, HSD17B1, SEC14L4, SLC27A3, SGO1, PLEK2, ERO1A, DLC1, SHANK2, COL6A6, CENPN, HOXA5, KAT2A, KIFC1, PPP1R42, SPEF1, NCKAP5, CDC20, ECSCR, FCGR3A, SH3D19, IL3RA, RAMP2, LMNB1, JUN, JAML, PSAT1, SAXO2, SCN4B, SYNPO2L, EMP2, ADAMTS14, CLDN5, SRPX, MYH11, CKS1B, LONRF3, PXMP4, ABHD11, AK2, TNFSF13, CATSPERB, ARHGAP18, FAM110D, CDH13, H3C4, GFRA2, BTNL8, SGCG, H2BC3, RNASE1, GALNT18, GAPDH, A2M, PPARG, ADGRA2, MVB12B, OSCAR, TNFRSF25, AGMAT, AKT3, CHST9, C1QTNF7, FGFBP2, KRT80, GSTM5, SRRM4, MYH10, PIF1, STXBP6, SMAD9, PAICS, PAPSS2, CCL14, LRRC20, VAPA, FBLN1, AXIN2, GATA5, TGM1, TMSB4X, QDPR, METTL1, AKAP14, H2AC17, FCER1A, CDK1, VWF, TYRP1, HBG1, E2F1, ARAP3, MFSD2A, SYNC, TUBB6, MPDZ, SACK1D, CAPS2, HLF, SVEP1, PITX1, TGFBR3, RASGEF1A, PDK1, RTKN2, CLDN11, OASL, HLA-DRB5, MID1IP1, CRTAC1, CLIC2, PKIG, BEND5, S100A4, CHEK1, PDE5A, SELENOP, CNTN6, CHTF18, ICAM2, NR3C2, HSD11B1, FHL1, LDLR, ADGRB3, GLDN, NEK10, KLRF1, STX11, ITM2B, ITGA11, BYSL, MACROD2, GPD1L, ANXA8L1, ADCY9, RAMP1, AFAP1L1, ARHGAP30, NR2F2, SPAG5, LBH, MC1R, HSH2D, ADGRG6, PAK1, EGFL7, ENKUR, VGLL3, FEN1, USHBP1, JCAD, MARCKSL1, CLCN4, CD19, ABCG1, TSPAN7, PLEKHN1, WASF3, POLE2, SNX25, EMP3, SMIM11, AGRP, PDXK, EFCC1, KCNRG, TMEM88, C1QTNF6, HEY1, SCG5, SLC2A1, VSIG10, CDH3, MYOZ1, LILRA6, ANGPTL7, CD59, RANBP3L, PRELP, PPP1R14A, GKN2, LAMB2, F11, MOCS1, MYZAP, ADRA1B, PRR11, RAD51, SYT7, ITPKA, HRCT1, OLFML2A, APOBR, NES, ARHGEF26, HOXA3, TACC1, SPI1, ATOH8, E2F3, RHOJ, ODAM, MARCO, MFAP3L, FGD3, TIMM8A, GJD3, TMPRSS4, RARRES2, FLRT3, HPCAL1, SOD3, NXF3, CA5B, LARGE2, CD34, CEP55, CYP24A1, FAM181A, MYL9, HSPB3, FCN1, TIMP2, CCDC69, TNIK, CTNNAL1, CHRM1, EVL, ALAS2, FHL2, CHAF1B, HCAR3, CBX7, NPR1, PAFAH1B3, CALHM2, RASGRP2, SH2B3, AOC3, DONSON, CAST, STIL, ATP8A1, TRAIP, MDH1B, SOWAHD, KCNJ15, AGTR2, KIF19, SCGB1A1, ENTREP2, MAGED4B, PPAT, MUC4, IER5L, DAPK2, THSD1, CIMIP2B, LRRN3, VEPH1, ESPL1, EPN3, SYNPO, CCNB1, ZNF385B, MDGA1, EDARADD, MYO1F, BCL2L11, TMEM139, ZBTB16, CFTR, ODAD4, FANCI, BCHE, DAAM2, GJA4, FKBP1B, BCL6B, ENTREP1, SULF1, SHISA3, VARS1, AGBL2, MAFB, SAMD10, PTGIR, CYB5A, C1QB, SLC6A4, ANO2, TBX2, SLCO2B1, ADGRD1, PLPP4, PDE2A, RGN, ONECUT1, ABCC3, CXCL12, ECHDC1, ASPHD1, H3-3B, PRKCE, SERP2, DPT, MCM4, BMAL2, WNT3, NANOS1, ADAMTSL3, PDGFB, CORO1C, TIMELESS, TWIST2, CTSO, RADIL, PTPN21, SCN7A, PYCR1, IL7R, CLIC3, GLIPR2, CALCRL, ALOX5AP, ETV4, KANK3, LDB2, PLAC9, TBC1D1, LGALSL, GART, CADM1, EPS15, SEMA3B, POU2AF1, MYOM2, H2BC5, ETV1, SMARCA2, FBXO32, NDN, GSDMB, MS4A15, GPT2, TSPAN12, RASL12, FCRL5, VSIG4, UNC5CL, COL5A2, ADAMTS7, HSD17B6, RPS6KA2, GAS6, SLC6A8, GPATCH4, RRAS, PCM1, NEDD9, MEIS1, UPK3B, OTULINL, ZNF106, RMDN3, PRKCH, CHEK2, ACOT11, FUT3, RPL39L, TXNDC5, JAM2, EEF1A2, RACGAP1, STK39, CAMK2N1, PKHD1L1, EXO1, SGCE, TMEM132A, PYGO1, PLEKHH2, NUF2, PCSK5, LAPTM5, MYO7A, MAL, GJB2, TSPAN32, COL3A1, L1TD1, P2RX7, ANKRD1, CHI3L2, CX3CR1, SMPDL3B, CCL23, CHRNA5, TMEM79, CCNO, HTR3C, PABPC1L, LRRFIP1, DNAH14, COMP, FRMD3, ETS2, EGR2, SFN, PODXL2, KCNJ8, IL20RA, CNN1, FABP4, MS4A7, GSAP, DKK2, SEMA5A, BACE1, SHE, TOX3, GFUS, GINS1, APOC2, HLA-DRB4, GPC3, H2BC12, YBX2, CCDC60, LIF, HLA-DRA, PPP1R14C, ARHGAP44, ERVMER34-1, ANKRD29, BAIAP2, MANEAL, NPLOC4, IL1A, MORN5, B3GNT3, SUSD2, CD52, RILPL2, PZP, STARD8, CXCL13, OLR1, SLCO2A1, ATAD3B, CGNL1, APOL3, TXNIP, SELPLG, EPB41L5, SLC15A3, PRICKLE1, LY86, LIMD1, KIF11, COL4A3, DSP, BMPR2, GAS1, ST6GALNAC3, CYP1A2, RBP2, RIIAD1, SNTN, DENND3, ADAM8, BTNL9, GOLM1, DCDC1, VEGFC, CCBE1, BTK, DNAH9, DENND5A, PDIA6, PTGDS, PLA2G5, DIXDC1, CTDSPL, H2AC11, FREM2, SYNJ2, LGI3, AHNAK, CAV2, SAP30L, RUNX1, WDR38, TOX2, FAM89A, BHLHE41, ACP5, HACD4, ALG3, AGPAT4, PDGFRA, FUT2, RGS18, PTTG1, WDR12, CAVIN1, MS4A14, TMEM100, FOXF1, TIMCC, ENTPD8, EFR3B, DLGAP5, FAM162B, HECW2, TLR4, AQP1, KIF2C, NDRG4, LOXL2, RFC4, CFAP74, IGFBP6, SBK1, HS6ST2, CD44, CLEC4M, PTPRO, TIMP1, SCARA5, SLPI, TBX5, EFCAB10, CHURC1, MCM2, MND1, ALOX5, TNS3, ITM2A, GINS2, KANK2, ZNF239, SLC19A3, CLEC2B, NET1, CD33, KIF1C, CCDC102B, CDHR4, ZBBX, KCNN4, RTN1, TNS2, MTMR10, BOP1, HBD, SRD5A1, FHL5, MS4A4A, TFRC, KPNA7, RALGPS2, CXCR2, MAGI3, COX4I2, GRAMD2A, MOGAT1, P2RY1, SLC9A9, ID3, CEBPA, TMTC1, ADARB1, CASZ1, KIF15, TMEM237, GATA6, FHAD1, FGF2, TBX3, GADD45B, COL13A1, NUSAP1, GFOD1, MDK, PLCE1, RIC3, PPIF, DEFA3, IL2RA, CYP27A1, GMDS, SPP1, ADM2, GHR, PPFIBP1, APBB2, CILP2, NECTIN4, STEAP1B, PTCRA, HS3ST1, CD300LF, SRPK1, H1-3, IER3, MNDA, ABI3BP, SLC17A9, PIP5K1B, RERG, ST6GALNAC6, DISP1, MIF, ST6GALNAC2, CYYR1, FERMT2, GLI2, IL4I1, MAPK4, UBE2C, ABCA8, NR2F1, REPS2, HDGF, NEK2, RSAD2, ULK2, ARHGAP25, MAMDC2, SHMT2, OGN, CA4, FANCD2, ESYT3, ZEB1, F12, CACNB4, COL10A1, DOCK4, SYNE1, RETN, HLA-DRB3, GNAI1, CFAP144, GALNT16, CPQ, LRRC46, SAMD5, COL4A5, HBM, LMCD1, TDRKH, HGD, ITGAM, GBP4, C8B, H2BC17, CFAP70, ESAM, PLPP2, PLAU, FBP1, GPR146, SYN2, KLF6, DNAI7, HBA2, TIPE2, SLC6A13, KCNA4, DNAI3, BCL2L12, ALDH2, CPNE7, DNAI2, TFPI, FA2H, GPR65, PALM2AKAP2, ZNF365, OLFML1, CLSPN, SCAI, CEACAM1, ASPG, HEATR1, ZBTB47, CRABP2, CFL2, H2BC9, MCM6, SORD, TFEC, TAS1R3, RASSF2, OTX1, SSTR1, EDN1, PHLDA2, CELA2B, LRRK2, NEBL, SPAG8, ALDH18A1, KLF13, LARP6, GSN, CNTNAP3B, INMT, PLA2G1B, RSPO2, LMTK1, SYNPO2, BIK, MEOX2, H3C7, DCSTAMP, WNT11, ASPA, HIRIP3, TACC3, RFX2, TLCD1, KIF23, PTPRD, PDE8B, PID1, PTPRH, LYVE1, ANKRD33B, P3H2
Column: Table1.XLSX-Sheet1-GSE116959
Caption: Click here for additional data file

Genes (160): CDO1, CARS1, ANO6, TP53, TNFAIP3, PRKAA1, CAV1, MIOX, HILPDA, HMGB1, DUOX2, AKR1C2, TF, ENPP2, EMC2, EGLN2, SRC, ACSL4, SESN2, BMAL1, ATG16L1, TLR4, OTUB1, HRAS, ATF4, PML, SLC1A5, GPX4, IREB2, AKR1C3, ALOXE3, ACO1, ATG4D, SNX4, PGD, CDKN2A, FTH1, CHMP6, ZEB1, PIK3CA, HIF1A, ULK1, IFNG, CHAC1, WIPI1, ABCC1, EGFR, AIFM2, PEBP1, PROM2, ATM, HELLS, HSF1, ATF3, PLIN2, MAPK9, MUC1, SAT1, GCH1, SLC7A11, ULK2, RPL8, NQO1, FTMT, ACVR1B, BACH1, MAPK14, DPP4, ATG7, WIPI2, CISD1, FADS2, FANCD2, EPAS1, CS, NOX4, ZFP36, HSPA5, CYBB, G6PD, NRAS, GLS2, MYB, PRKAA2, ALOX5, MT1G, ALOX15, SLC40A1, CISD2, LPIN1, BID, CD44, ATP5MC3, MAPK3, LPCAT3, TFR2, FLT3, STAT3, BRD4, LONP1, VDAC2, NCOA4, ATG3, ISCU, MTOR, LAMP2, GABARAPL1, ATG5, DNAJB6, HSPB1, SCD, HMOX1, KRAS, ACSL3, AKR1C1, MTDH, SLC3A2, GABARAPL2, CDKN1A, JUN, SIRT1, PRDX6, FBXW7, MAP1LC3A, SQSTM1, NF2, SLC38A1, DUOX1, KEAP1, TFRC, FH, NOX1, PHKG2, NOX5, MAPK1, MAPK8, SOCS1, ALOX12B, BECN1, NFS1, GOT1, GCLC, RB1, CA9, CBS, CHMP5, IDH1, TMBIM4, SCP2, TGFBR1, NOX3, ALOX15B, ELAVL1, PANX1, YY1AP1, ACSF2, ATG13, NFE2L2, BAP1, ALOX12
Column: Table1.XLSX-Sheet1-FerrDB
Caption: Click here for additional data file

Paper: PMC9130730 (part 2 of 2)
